Paper: PMC12273101
Source: Rummagene, which extracts columns of genes from supplementary tables. Genes are given as human symbols even where the study used another organism, and not in the table's order.

Column: bmjophth-10-1-s001.xlsx-Supplementary_Data_5-Supplementary_Data_5_79_pleiotropic_genes_shared_between_T2D_and_POAG; bmjophth-10-1-s001.xlsx-Supplementary_Data_5-Unnamed_9
Genes (71): ABCC8, ADCY5, AFAP1, AGPAT1, ANKH, APIP, APOC1, ARAP1, ATF6B, BAG6, BTNL2, CCND2, CDKAL1, CDKN2A, CDKN2B, CELF1, CNTF, CSNK2B, CTRB1, CTTNBP2, DCAF5, DCAF7, EXD3, FAIM2, FNBP4, FTO, GCK, GLYAT, GMDS, GPSM1, HLA-DQA1, HMGA2, IDE, IGF2BP2, JAZF1, KCNJ11, LMX1B, LY6G5B, LY6G5C, MACF1, MAP3K3, MSH5, MTCH2, MYBPC3, NDUFAF6, NDUFS3, NECTIN2, NUCB2, NUP160, PDIA5, PIK3C2A, PLCG1, PROX1, PRRC2A, RREB1, SLC44A4, SPPL3, SPRED2, ST6GAL1, STARD10, SVEP1, TCF12, TCF7L2, TFAP2B, THADA, TNXB, TP53INP1, WWP2, ZFP36L2, ZHX3, ZNF280D

Column: bmjophth-10-1-s001.xlsx-Supplementary_Data_6-Supplementary_Data_6_Pleiotropic_genes_identified_based_on_eqtl_mapping
Genes (36): ABCC8, ACADS, AGBL2, APIP, BCAR1, BMP8A, C1QTNF4, CDKN2A, CFDP1, COX6A1, DCAF7, DNLZ, EMILIN3, FAIM2, FAM180B, FAM186A, GATC, GPAM, GPSM1, INPP5E, MAP3K3, MTCH2, MTMR3, NDUFA9, NDUFAF6, OR5B3, PSMC3, RAPSN, REXO4, SEC16A, SLC39A13, SNAPC4, SPPL3, SYNDIG1L, TIGAR, TMCO1
